Paper: PMC12504104
Source: Rummagene, which extracts columns of genes from supplementary tables. Genes are given as human symbols even where the study used another organism, and not in the table's order.

Column: fgene-16-1665571.nxml-TABLE_1-Downstream_target_gene_Pathway
Genes (14): AZGP1, BCL2, CASP1, DAPK2, ENO1, GSDMA, MAPK6, MARCKS, SIRT6, SLC2A4, SLC30A7, SOX6, SPRY1, XBP1
